Paper: PMC12431667
Source: Rummagene, which extracts columns of genes from supplementary tables. Genes are given as human symbols even where the study used another organism, and not in the table's order.

Column: pbio.3003373.s016.xlsx-Fig_5_A-Unnamed_0
Genes (8): CD52 IRF1 RIGI IRF7 APOE BHLHE40 ITGAX VCAM1

Column: pbio.3003373.s016.xlsx-Fig_5_B-Unnamed_0
Genes (7): VCAM1 IRF7 BHLHE40 ITGAX RIGI STAT1 IRF1
